Source: Rummagene, which extracts columns of genes from supplementary tables. Genes are given as human symbols even where the study used another organism, and not in the table's order.

Genes (5): ACADS, ADCK2, NR2F6, POLR1G, POLR2A
Column: TCA-8-682.nxml--Unnamed_1
Caption: five SNPs were significantly associated with OS or DFS based on univariate analysis (Table **2**)  Five polymorphisms significantly associated with OS or DFS based on univariate analysisTarget genePOLR2ANR2F6ADCK2ACADSCD3EAP

Paper: PMC5668488
